Source: Rummagene, which extracts columns of genes from supplementary tables. Genes are given as human symbols even where the study used another organism, and not in the table's order.

Genes (48): TRIP4, RAB36, PAMR1, CNMD, CTHRC1, B3GNT5, NMNAT3, ARMC3, JHY, CRYGD, RBP1, LGALS8, LGALS3, CA3, TOM1L1, G0S2, TTC12, ITGBL1, CHI3L1, CBR1, FZD6, BIRC3, GJB2, MTARC2, FLNC, SLC25A20, SLC35G2, EPHX2, FAM221A, AQP5, CHST6, LDHA, CHRDL2, OCIAD2, PDPN, SPON2, SEMA3E, MMP9, FKBP5, DYNLT5, RARRES2, CCNA1, CABCOCO1, FABP5, F3, SLC39A12, FMOD, RARRES1
Column: v1.xml-Table_2-Gene_Name

Paper: PMC2872684
